Paper: PMC12049336
Gene lists read by software from the paper's tables and supplementary files (Rummagene). Names were converted to human gene symbols, whatever the organism studied; row order is not kept.

Column: 10238_2025_Article_1661.nxml-Table_1-Gene
Genes (6): ZP2, GABRQ, APOA2, CLCNKB, LHX5, GAPDH

Column: 10238_2025_1661_MOESM3_ESM.xlsx-CRRGs-Gene
Genes (48): CHRAC1, ACTL6A, SMARCD3, BPTF, DPF1, YY1, SMARCC1, HDAC2, SMARCA1, INO80C, SMARCA4, SMARCB1, MCRS1, MTA2, CHD3, DPF2, RBBP4, ARID1A, ACTB, INO80D, RUVBL2, INO80B, MTA3, SMARCE1, MBD2, ACTR5, NFRKB, CHD4, ACTR8, MBD3, UCHL5, ARID2, MTA1, PBRM1, INO80, DPF3, RBBP7, SMARCC2, SMARCA2, GATAD2A, ACTL7B, SMARCD1, RUVBL1, SMARCD2, HDAC1, TFPT, GATAD2B, BAZ1A
